Paper: PMC10331604 (part 1 of 3)
Source: Rummagene, which extracts columns of genes from supplementary tables. Genes are given as human symbols even where the study used another organism, and not in the table's order.

Column: Table_1.xlsx-DEGs_in_AD-GeneNames
Caption: and 206 upregulated genes in AD compared to the matched controls (Figure 2A and **Supplementary Table 1**)  Click here for additional data file
Genes (2234): AADAC, AAMP, ABAT, ABCA1, ABCA3, ABCA4, ABCB4, ABCB6, ABCB8, ABCB9, ABCC2, ABCC4, ABCC5, ABCC9, ABCD3, ABCD4, ABCF3, ABHD2, ABL2, ABLIM1, ABLIM3, ACAA1, ACACB, ACADL, ACADM, ACADS, ACADSB, ACAT1, ACIN1, ACOT11, ACOX2, ACRV1, ACSBG1, ACSL1, ACSL3, ACTA1, ACTA2, ACTB, ACTG2, ACTL6A, ACTL6B, ACTN2, ACTN3, ACTR1A, ACTR1B, ACTR2, ACTR3, ACVR1B, ACVR2A, ACYP1, ADAM10, ADAM12, ADAM22, ADAM28, ADAM8, ADAM9, ADAMDEC1, ADAR, ADCY7, ADCY8, ADD2, ADH1C, ADIPOR2, ADK, ADM, ADORA1, ADRA2C, ADRB2, AEBP1, AFF1, AFM, AFP, AGL, AGPS, AGTPBP1, AGTR1, AHCYL1, AHR, AHSA1, AIM2, AK2, AKAP11, AKAP12, AKAP6, AKAP7, AKR1A1, AKR1B1, AKR1C1, AKR7A2, AKR7A3, ALAS1, ALB, ALCAM, ALDH1A3, ALDH1L1, ALDH2, ALDH3B1, ALDH5A1, ALDH6A1, ALDOB, ALKBH1, ALOX5, ALOX5AP, AMBP, AMD1, AMFR, AMHR2, AMOTL2, AMPD1, AMPH, ANAPC5, ANG, ANGPT2, ANK1, ANK2, ANK3, ANKRD28, ANKRD7, ANP32B, ANPEP, ANXA1, ANXA11, ANXA2, ANXA4, ANXA5, ANXA6, ANXA7, AOX1, AP1S1, AP3B1, AP3B2, AP3S1, APAF1, APBB1, APC, API5, APOA1, APOB, APOBEC2, APOC3, APOM, AQP2, AQP3, AQP8, AQP9, ARCN1, ARF3, ARF4, ARF5, ARF6, ARFGEF1, ARFIP2, ARG1, ARG2, ARHGAP1, ARHGAP22, ARHGAP29, ARHGDIB, ARHGDIG, ARHGEF11, ARHGEF17, ARHGEF7, ARID4A, ARIH1, ARIH2, ARL2BP, ARL3, ARL4A, ARL4C, ARMC8, ARNT2, ARPC1A, ARPC1B, ARPC5, ARSB, ART1, ASAH1, ASL, ASNS, ASPH, ATF2, ATF3, ATF6, ATG10, ATG9A, ATP1A2, ATP1B1, ATP2A1, ATP2B2, ATP4B, ATP6V0A2, ATP6V0B, ATP6V1A, ATP6V1B2, ATP6V1C1, ATP8A1, ATXN1, ATXN2, ATXN2L, ATXN3, ATXN7, AVIL, AZIN1, B2M, B4GALNT1, BAG1, BAMBI, BAP1, BASP1, BATF, BAZ2A, BAZ2B, BBLN, BBOX1, BBX, BCAP29, BCHE, BCKDK, BCL10, BCL2A1, BCL2L11, BCL6, BCL9, BDKRB2, BDNF, BET1, BHMT, BIN1, BLK, BLVRA, BMP1, BMP5, BMP6, BNIP1, BNIP3, BPGM, BRD3, BRD8, BSN, BTG1, BTN2A1, BTN3A3, BTRC, BUB1B, BUB3, BZW1, C1S, C2, C4BPA, C5, C5orf22, C7, C8A, C9, CA1, CA3, CA9, CACNA1H, CACNA2D2, CACNB2, CAD, CADPS, CALB1, CALB2, CALCRL, CALD1, CAMLG, CANX, CAP1, CAPG, CAPN7, CAPZA2, CASP10, CASP8, CAST, CAT, CAV1, CAV2, CBFB, CBL, CBLN1, CBR4, CBX3, CCDC85B, CCK, CCL20, CCL21, CCNA1, CCNA2, CCNB2, CCNC, CCND2, CCND3, CCNE2, CCNG2, CCNH, CCT2, CCT4, CCT6A, CCT7, CD14, CD151, CD163, CD180, CD1B, CD1C, CD1D, CD2, CD28, CD2BP2, CD36, CD38, CD3E, CD3G, CD44, CD48, CD5, CD53, CD55, CD58, CD59, CD5L, CD6, CD63, CD74, CD81, CD83, CD84, CD86, CD8A, CD9, CDA, CDC25A, CDC40, CDC42BPA, CDH15, CDH18, CDH3, CDH5, CDK2, CDK2AP2, CDK8, CDK9, CDKL1, CDKN2C, CDKN3, CDO1, CDS1, CDX1, CDX2, CDYL, CEBPD, CEBPZ, CEL, CENPE, CEP135, CEP164, CEP290, CEP68, CFB, CFI, CFL1, CFTR, CGA, CHD1, CHD4, CHEK1, CHGA, CHKA, CHL1, CHML, CHRM3, CHST1, CHST2, CHSY1, CIB1, CIB2, CIITA, CILP, CIZ1, CKAP4, CKB, CKMT2, CKS2, CLCA2, CLCN3, CLCN6, CLDN10, CLEC2B, CLGN, CLIC4, CLK4, CLPX, CLSTN1, CLSTN3, CLTA, CLTB, CLU, CNGA1, CNKSR1, CNN3, CNNM2, CNOT8, CNTN1, COBLL1, COCH, COG5, COL10A1, COL15A1, COL17A1, COL1A2, COL3A1, COL5A1, COL7A1, COPB2, COPS2, COPS5, CORO2A, COX4I1, COX5A, COX5B, COX6A2, COX7A2, COX8A, CP, CPA1, CPA2, CPA3, CPA4, CPB2, CPE, CPEB3, CPLX2, CPM, CPN1, CPNE3, CPOX, CPS1, CPSF4, CPSF6, CPT1A, CPT2, CR1, CR2, CRABP1, CRABP2, CRAT, CREBBP, CREBL2, CREG1, CRELD1, CRH, CRHBP, CRIP1, CRMP1, CROCC, CROT, CRTAP, CRYM, CSF3R, CSK, CSNK1A1, CSNK2B, CSPG4, CSRP1, CSRP3, CST6, CSTA, CSTPP1, CTBP2, CTDSP2, CTDSPL, CTF1, CTH, CTNNA1, CTNNA2, CTNNAL1, CTNNB1, CTNNBIP1, CTRC, CTSB, CTSC, CTSD, CTSF, CTSH, CTSK, CTSL, CTSS, CTTN, CUBN, CUL2, CUL4A, CUL5, CX3CL1, CXCL1, CXCL12, CXCL13, CXCL6, CYB5R1, CYP11A1, CYP17A1, CYP1A1, CYP1B1, CYP26A1, CYP27A1, CYP2U1, CYP3A4, CYP3A5, DAAM1, DACH1, DAD1, DAG1, DAO, DAP, DAPK1, DAZL, DBF4, DBH, DBI, DBN1, DBT, DCK, DCN, DCTN2, DCTN5, DDAH1, DDC, DDIT4, DDX1, DDX10, DDX18, DDX46, DDX6, DECR1, DEK, DENND4C, DES, DFFA, DGKB, DGKH, DGKI, DHCR24, DHCR7, DHX15, DHX30, DIAPH1, DIO1, DIO2, DKK1, DKK3, DKK4, DLG2, DMTF1, DNAAF11, DNAJA1, DNAJA3, DNAJB12, DNAJB4, DNAJB9, DNAJC3, DNAJC4, DNAJC6, DNAJC8, DNALI1, DNASE1L3, DNM1L, DNPEP, DNTT, DNTTIP2, DPEP1, DPF2, DPP6, DPYD, DPYS, DPYSL2, DPYSL3, DR1, DRAP1, DRC4, DSP, DST, DUS4L, DUSP1, DUSP11, DUSP2, DUSP4, DYNC1H1, DYNC1I1, DYNC1LI2, DYNLL1, DYNLT1, DYRK2, DYRK3, DZIP1, E2F4, ECM2, EDEM1, EDIL3, EDNRA, EDNRB, EEA1, EEF1A1, EEF1E1, EFEMP2, EFNA1, EFNA4, EGF, EGR1, EGR2, EGR3, EHHADH, EIF1B, EIF2B1, EIF2B2, EIF2S1, EIF4EBP2, EIF4G2, EIF4G3, ELAVL4, ELF3, ELK3, ELK4, ELMO1, ELOVL6, ELP4, EMILIN1, EML1, EMP1, EMP2, ENC1, ENDOG, ENG, ENO1, ENO2, ENPEP, ENPP1, ENPP4, ENSA, ENTPD5, EPAS1, EPB41L2, EPHA2, EPHA3, EPHA4, EPHB4, EPHX1, EPM2AIP1, EPS8, ERBB3, ERBB4, ERCC3, EREG, ERH, ERP29, ESPL1, ESR1, ESRRA, ETF1, ETFA, ETFDH, ETS1, ETV1, ETV5, EXOSC9, EXT1, EXT2, EXTL1, EYA4, EZH2, F10, F11, F12, F13A1, F2, F2RL1, F3, F5, FAAH, FABP3, FABP6, FABP7, FADD, FADS2, FAM20B, FAM50B, FANCG, FARP1, FARP2, FAS, FAU, FBLN2, FBLN5, FBN1, FBN2, FBP2, FBXL14, FBXL18, FBXO11, FBXO28, FBXO9, FBXW2, FCER1A, FCGR2A, FCN1, FCN2, FCN3, FDPS, FDX1, FEN1, FES, FEZ1, FGA, FGF1, FGF4, FGF9, FGFBP1, FGFR2, FGFR3, FGL1, FGL2, FH, FHL2, FKBP2, FKBP4, FKBP6, FLI1, FLT3, FMO1, FMO3, FMO5, FMOD, FNDC3A, FNTA, FOSL2, FOXA1, FOXC1, FOXD1, FOXF1, FOXF2, FOXM1, FPGS, FPGT, FRMPD1, FRZB, FSCN1, FST, FTH1, FUBP1, FUCA1, FURIN, FUS, FUT8, FXN, FXR1, FXYD2, FZD6, FZD7, GAB2, GABBR1, GABRA1, GABRA2, GABRB1, GABRB2, GABRB3, GABRG2, GABRR1, GAD1, GAD2, GADD45A, GADD45G, GALE, GALNT3, GAS1, GAS2, GAS6, GATA4, GATM, GBE1, GBF1, GBP1, GCC2, GCG, GCH1, GCHFR, GCKR, GCLC, GCLM, GCNT1, GDF10, GDI2, GEM, GFER, GFI1, GFPT2, GFRA1, GFRA2, GGH, GHR, GJA1, GLB1L, GLDC, GLI1, GLI3, GLIPR1, GLRB, GLRX, GLS, GLS2, GLUD1, GLUL, GMDS, GMFB, GNAO1, GNAQ, GNB3, GNB5, GNE, GNG11, GNG12, GNG4, GNL1, GNL2, GNL3L, GNPAT, GOLGA2, GOLGA3, GOLGA4, GOT2, GP2, GP9, GPA33, GPAA1, GPC1, GPD1, GPNMB, GPR12, GPR137B, GPR162, GPR176, GPR37L1, GPR6, GPRC5A, GPRC5B, GPSM3, GPT, GPX1, GPX2, GPX3, GRB14, GRHPR, GRIA2, GRIA4, GRIN1, GRIN2A, GRK4, GRK5, GRM3, GRM5, GRSF1, GRTP1, GSN, GSTA4, GSTM1, GSTM2, GSTM3, GSTM4, GSTM5, GSTO1, GSTP1, GTF2A2, GTF2E2, GTF2H1, GTF3A, GTF3C2, GUCA1A, GUCY2C, GUK1, GULP1, GUSB, GYG1, GYPA, GYPC, GZMA, GZMK, HAAO, HABP2, HADHB, HAL, HAPLN1, HAS2, HAX1, HBB, HBEGF, HCLS1, HDAC1, HDAC2, HDAC4, HDAC9, HDGF, HDLBP, HEBP2, HEXA, HEXB, HFE, HHEX, HIBCH, HIF1A, HIP1, HIVEP1, HK1, HK2, HK3, HLA-DMB, HLA-DOA, HLA-DOB, HLA-F, HMBS, HMGA2, HMGCL, HMGCR, HMGCS1, HMGCS2, HMGN4, HNMT, HOXC6, HOXD1, HOXD9, HP, HPD, HPGD, HPS1, HRG, HRK, HS3ST1, HSD11B1, HSD11B2, HSD17B2, HSD17B4, HSD17B6, HSDL2, HSF1, HSP90AB1, HSPA4L, HSPA6, HSPB1, HSPB3, HSPD1, HSPE1, HSPG2, HTN1, HTN3, HTR2B, HTR6, HTRA1, HTRA2, HYOU1, ICA1, ID2, IDE, IDH1, IDI1, IFI27, IFI6, IFIH1, IFIT1, IFITM2, IFNGR1, IFRD1, IFT88, IGF2BP3, IGF2R, IGFBP1, IGFBP2, IGFBP5, IGFBP7, IGSF6, IL10RA, IL16, IL18R1, IL1R1, IL1R2, IL1RAP, IL6, IL6ST, IL7, IL7R, ILK, IMMT, IMPA1, IMPDH1, INA, ING2, ING3, INHBA, INHBB, INPP1, INPP4A, INPP4B, INPP5D, INPP5E, INPP5F, INPPL1, INS, INSL4, IPO13, IPO8, IQGAP2, IQSEC1, IRF2, IRF6, IRS1, ISG20, ISL1, ITGA1, ITGA10, ITGA2, ITGA4, ITGA5, ITGA6, ITGA9, ITGAM, ITGAV, ITGB1, ITGB3BP, ITGBL1, ITIH2, ITIH3, ITIH4, ITPKA, ITPKB, ITPR1, ITPR3, IVD, JAK1, JAK2, JAKMIP2, JRK, JTB, JUN, KALRN, KATNA1, KATNB1, KBTBD11, KCNA5, KCNH2, KCNJ8, KCNK1, KCNK3, KCNMB1, KCNQ1, KCNQ3, KCNS3, KDELR2, KEL, KHK, KIAA0040, KIAA0319, KIAA0513, KIAA0586, KIF13B, KIF1A, KIF21B, KIF22, KIF3C, KIF5A, KIF5C, KIFAP3, KIFC3, KIT, KL, KLF10, KLF9, KLHL18, KLHL20, KLHL21, KLHL24, KLKB1, KNG1, KPNA4, KRIT1, KRT18, KRT5, KRT7, KTN1, KYNU, LAD1, LAMA2, LAMA4, LAMB1, LAMC1, LAMC2, LAMP1, LAMP3, LANCL1, LAPTM4B, LAPTM5, LARP4, LARS2, LCK, LCP2, LDB1, LDB2, LDHA, LDHB, LEFTY1, LGALS3, LGI1, LGMN, LHX2, LIFR, LIG4, LIMK1, LIN7A, LIPC, LIPF, LITAF, LMAN2, LMNA, LMNB1, LMO1, LMO2, LMO3, LMO7, LMOD1, LOX, LOXL1, LOXL2, LPGAT1, LPL, LPP, LRCH3, LRP10, LRP2, LRP6, LRP8, LRPPRC, LRRC15, LRRC17, LRRTM2, LSM3, LSM5, LSP1, LTB, LTBP1, LTBP2, LTBR, LY6H, LY75, LY86, LY96, LYN, LYPLA1, LYST, LYZ, MACF1, MAD2L1, MAD2L1BP, MAFK, MAGI1, MAL, MAML1, MAN1A2, MAN2A2, MAN2C1, MAP2K1, MAP2K2, MAP2K5, MAP3K12, MAP3K4, MAP3K8, MAP4, MAP4K4, MAP4K5, MAP7, MAPK10, MAPK14, MAPKAPK2, MAPRE3, MARCKS, MARCO, MARK2, MASP1, MAST4, MAT1A, MBNL1, MC1R, MCC, MCF2L, MCM2, MCM6, MDC1, MDFI, MDH1, MDM2, MDM4, ME1, ME3, MEF2D, MEIS1, MELK, MEOX2, MERTK, MEST, MET, MFAP2, MFN2, MGAT1, MGAT2, MGAT5, MGP, MGST2, MGST3, MICAL2, MICB, MITF, MKRN1, MLANA, MLF1, MLLT10, MLLT3, MLXIP, MME, MMP12, MMP14, MMP15, MMP2, MMP3, MMRN1, MNAT1, MNDA, MOG, MON1B, MPDZ, MPG, MPI, MPPED2, MPZL1, MRAS, MRPL19, MRPL23, MRPL28, MRPL33, MRPL49, MSH6, MST1R, MSX1, MSX2, MT1G, MT1H, MT1X, MT3, MTA1, MTF2, MTHFD1, MTHFD2, MTHFR, MTIF2, MTMR11, MTMR9, MTR, MTSS1, MTTP, MVK, MVP, MXD1, MXI1, MYB, MYCBP2, MYF6, MYL3, MYL5, MYL6B, MYLK, MYO1E, MYO5A, MYO6, MYOM2, NACA, NAGPA, NAP1L1, NAP1L4, NAT2, NBN, NCK1, NCK2, NDRG1, NDRG2, NDST2, NDST4, NDUFA5, NDUFAB1, NDUFAF1, NDUFB1, NDUFB3, NDUFB6, NDUFC1, NDUFS2, NDUFS3, NDUFS4, NDUFS6, NEB, NEBL, NEK2, NELL1, NELL2, NEO1, NET1, NEUROD1, NFATC4, NFE2L2, NFE2L3, NFIL3, NFKBIA, NFKBIE, NFX1, NID1, NISCH, NLGN1, NMB, NME5, NMI, NMT2, NMU, NNT, NOL7, NOVA1, NPAS2, NPC2, NPFF, NPM1, NPM3, NPPB, NPR1, NPTN, NPY, NPY1R, NQO2, NR0B2, NR1H3, NR1H4, NR1I3, NR3C1, NR3C2, NR4A1, NR4A2, NRAS, NRCAM, NRG1, NRG2, NRGN, NRL, NRP1, NRXN1, NRXN3, NSMAF, NT5E, NTRK3, NUAK1, NUCB2, NUCLEOLIN, NUDT1, NUDT3, NUFIP1, NUP133, NUP153, NUP155, NUP93, NUP98, OAS1, OASL, OAT, ODC1, OGDH, OGG1, OLFM1, OMD, OPCML, OR2H1, ORM1, OSTF1, OTUD4, OVOL1, OXCT1, P2RY14, P2RY2, PAFAH1B2, PAFAH2, PAICS, PAK1, PANX1, PAPPA, PAPSS2, PARD6A, PARK7, PARVA, PAX2, PAX6, PAX8, PBX1, PBX3, PCBD1, PCCB, PCDH1, PCF11, PCK2, PCM1, PCMT1, PCOLCE, PCSK1, PCSK5, PCSK6, PCYOX1, PCYT1A, PDAP1, PDCD2, PDCL, PDE1A, PDE1B, PDE2A, PDE4B, PDE4D, PDE5A, PDE6A, PDE6B, PDE6D, PDE6H, PDE8B, PDGFRA, PDGFRL, PDHX, PDIA2, PDK1, PDK4, PDLIM5, PDZK1, PEA15, PEBP1, PEX10, PEX11A, PEX13, PEX14, PEX19, PEX5, PF4, PFKFB3, PFN2, PGAM2, PGC, PGD, PGGT1B, PGM1, PGM5, PGRMC2, PHC2, PHF14, PHGDH, PHIP, PHKB, PHKG2, PHYH, PHYHIP, PIAS3, PICALM, PIGC, PIGR, PIK3C2A, PIK3CG, PIK3R3, PIP, PIP5K1B, PITPNM1, PJA2, PKD2, PKIA, PKMYT1, PKP1, PKP4, PLA2G1B, PLA2G2A, PLAT, PLAU, PLCD1, PLCG2, PLCL1, PLEK, PLEKHA6, PLK2, PLK3, PLK4, PLN, PLOD2, PLOD3, PLS1, PLSCR1, PLXNC1, PLXND1, PMP2, PNLIP, PNLIPRP1, PNN, PNOC, POLA2, POLR2B, POLR2K, POLR2L, POLR3G, POMC, PON2, POSTN, POU2F1, PPFIA2, PPFIBP1, PPID, PPIF, PPIH, PPL, PPM1G, PPOX, PPP1CB, PPP1CC, PPP1R11, PPP1R12A, PPP1R12B, PPP1R1A, PPP1R2, PPP1R3C, PPP1R7, PPP2R2A, PPP2R5A, PPP2R5B, PPP2R5C, PPP2R5D, PPP3CA, PPP6C, PRCP, PRDM2, PRDX2, PRDX3, PRDX6, PRF1, PRKAA1, PRKAB2, PRKACB, PRKAR2A, PRKAR2B, PRKCD, PRKCE, PRKCZ, PRKD1, PRL, PRLR, PRM1, PRMT2IP, PROM1, PRP4K, PRRX1, PRSS22, PRSS23, PRSS8, PSAP, PSD3, PSEN1, PSEN2, PSIP1, PSMA1, PSMA3, PSMA4, PSMB1, PSMB7, PSMB9, PSMC2, PSMC3, PSMD1, PSMD6, PSMD7, PSME1, PSPH, PSRC1, PTAFR, PTDSS1, PTEN, PTGER2, PTGER4, PTGFR, PTGS1, PTGS2, PTK7, PTMA, PTP4A1, PTP4A3, PTPN11, PTPN12, PTPN13, PTPN21, PTPN22, PTPN3, PTPN4, PTPN6, PTPRB, PTPRC, PTPRCAP, PTPRD, PTPRF, PTPRG, PTPRK, PTPRN, PTPRZ1, PTX3, PURA, PXN, PYGL, QPCT, QPRT, R3HDM1, RAB11FIP2, RAB11FIP3, RAB21, RAB30, RAB32, RAB3B, RABGAP1, RABGAP1L, RABIF, RAC1, RAD1, RAD21, RAD51, RAD51AP1, RAD54L, RAF1, RAG1, RALGPS1, RAMP1, RAMP3, RAN, RANBP2, RANBP9, RAP1A, RAP1B, RAP1GAP, RAP2A, RAPGEF1, RAPGEF2, RAPGEF4, RAPGEF5, RARB, RARRES1, RASGRF1, RASGRP1, RASGRP3, RASSF1, RASSF7, RB1, RB1CC1, RBBP6, RBM19, RBM25, RBM5, RBM6, RBM8A, RBMS1, RBMS3, RBP1, RBPMS, RCBTB2, RCE1, RCN1, RCN2, RDH16, RDX, RECK, REEP2, REG1B, REG3A, REL, RELN, RER1, REST, RFC2, RFC4, RFX4, RGR, RGS1, RGS10, RGS11, RGS14, RGS2, RGS3, RGS4, RGS5, RHEB, RHO, RHOBTB3, RHOC, RHOG, RHOH, RIMS1, RIMS2, RIMS3, RIN1, RLBP1, RNASE1, RNASE2, RNF103, RNF13, RNF2, RNF40, RNF6, RNPS1, ROCK2, ROM1, ROR1, RORB, RORC, RPGRIP1, RPL11, RPL19, RPL30, RPL35, RPL3L, RPL41, RPL6, RPL8, RPL9, RPLP0, RPN1, RPS15A, RPS23, RPS24, RPS25, RPS29, RPS6KA1, RPS6KA2, RPS6KA4, RPS6KA5, RRAGA, RREB1, RRM2, RSU1, RTN1, RTN4, RUFY3, RUNX1T1, RUNX3, RUVBL1, RWDD3, RXRA, RYR3, S100A10, S100A11, S100A7, S100A8, S100A9, S100P, SACM1L, SAG, SAP30, SAR1A, SART1, SATB1, SCAMP1, SCARB1, SCCPDH, SCEL, SCG2, SCG5, SCGB2A1, SCN1A, SCN8A, SCP2, SCRN1, SDC1, SDC3, SDCBP, SDHA, SDHB, SDHD, SDS, SEC23A, SEC24C, SEC24D, SEC61G, SEC63, SELP, SEMA3A, SEMA3B, SEMA3F, SEMA6A, SENP6, SERPINA1, SERPINA3, SERPINA6, SERPINC1, SERPINE1, SERPING1, SERPINI1, SERTAD2, SETDB1, SETX, SF3B1, SF3B2, SF3B3, SFPQ, SFRP1, SFRP4, SFTPC, SGCB, SGCE, SH3BP5, SH3GL2, SH3GL3, SHC1, SHC3, SI, SIAH1, SIM1, SIT1, SIX1, SIX2, SIX3, SKI, SKIC2, SKP2, SLA, SLAMF1, SLC11A1, SLC11A2, SLC12A2, SLC15A2, SLC16A1, SLC16A4, SLC17A1, SLC17A4, SLC18A2, SLC1A2, SLC1A3, SLC20A1, SLC22A4, SLC22A5, SLC24A1, SLC25A12, SLC25A13, SLC25A20, SLC25A24, SLC25A3, SLC25A36, SLC25A4, SLC26A1, SLC26A2, SLC26A3, SLC26A4, SLC27A2, SLC2A1, SLC2A3, SLC2A5, SLC31A1, SLC31A2, SLC33A1, SLC35A3, SLC37A4, SLC39A7, SLC43A1, SLC4A3, SLC4A4, SLC5A12, SLC67A1, SLC6A12, SLC6A15, SLC6A3, SLC7A1, SLC7A6, SLC7A7, SLC7A8, SLC8A1, SLCO1B3, SLCO2A1, SLCO2B1, SLITRK3, SLK, SLN, SMAD3, SMAD5, SMARCA2, SMARCA5, SMNDC1, SMPDL3B, SNAP91, SNAPC1, SNAPC4, SNCA, SNRK, SNRPA1, SNRPC, SNRPF, SNTB2, SNW1, SNX13, SNX19, SNX3, SNX7, SOCS2, SOD3, SORBS2, SORD, SORL1, SOS1, SOX11, SOX5, SP1, SP100, SP4, SPA17, SPARC, SPARCL1, SPINK1, SPINK5, SPOCK2, SPOCK3, SPP1, SPR, SPRR1B, SPRY2, SPTBN1, SQLE, SQSTM1, SRF, SRM, SRPK1, SRPK2, SRRM1, SSB, SSBP2, SSPN, SSR1, SSR2, ST18, ST3GAL4, ST3GAL5, ST8SIA1, ST8SIA4, STAB1, STAC, STAMBP, STAR, STAT1, STAT2, STAT4, STATH, STAU2, STC1, STC2, STEAP1, STIL, STIM1, STK10, STK17A, STK17B, STK3, STK38, STK39, STMN1, STMN2, STOML1, STRAP, STT3A, STX1A, STX6, STX7, STXBP1, SUCLA2, SULT1A1, SULT1C2, SUOX, SUPT3H, SV2B, SVIL, SYCP1, SYN2, SYNCRIP, SYNGR3, SYNPO, SYT1, SYT17, TAC1, TACC1, TAF2, TAF6, TAGLN, TAGLN2, TAGLN3, TAL1, TALDO1, TAOK2, TAP1, TAP2, TARBP2, TARDBP, TATDN2, TAX1BP1, TBC1D1, TBC1D4, TBC1D5, TBCA, TBCE, TBX19, TBX5, TCERG1, TCF21, TCF7, TCIRG1, TCN1, TCOF1, TCP11L1, TDG, TDO2, TEAD1, TEAD4, TEK, TEP1, TERF2IP, TES, TESK1, TF, TFAP2B, TFAP4, TFEC, TG, TGFA, TGFB3, TGFBI, TGFBR3, TGM1, TGM4, TGOLN2, THBS1, THBS2, THBS4, THUMPD1, TIAL1, TIMP4, TJP2, TLE1, TLE4, TLK1, TLL1, TLN1, TM2D1, TM9SF2, TMCC2, TMED10, TMED2, TMED5, TMEM106C, TMEM59, TMEM63A, TMOD1, TMPO, TNC, TNFAIP3, TNFAIP6, TNFRSF11B, TNFRSF1B, TNK2, TNKS, TNNI2, TNNT2, TNNT3, TNP1, TNPO1, TNXB, TOPORS, TP53BP1, TP53I11, TPBG, TPD52L1, TPI1, TPM2, TPP1, TPP2, TPR, TPST1, TRAF3IP2, TRAF3IP3, TRAF5, TRAK2, TRAM1, TRAM2, TRAP1, TRH, TRIM14, TRIM23, TRIM24, TRIM26, TRIM29, TRIM3, TRIM38, TRIP12, TRIP13, TROAP, TRPC3, TRPC6, TRPM1, TRPM3, TRPV5, TRPV6, TSC22D2, TSG101, TSN, TSPAN3, TSPAN31, TSPAN8, TSPAN9, TTC12, TTK, TTLL4, TTN, TUBB2A, TUFT1, TULP1, TULP3, TUSC2, TXLNA, TXNIP, TXNRD1, TYR, TYRP1, UBAP2L, UBE2D3, UBE2L6, UBE2N, UBE3C, UBE4A, UBE4B, UBL3, UBR2, UCHL1, UCHL3, UGCG, UGDH, UGP2, UMOD, UMPS, UNC13B, UNC5C, UNG, UPF2, UPK3B, UPP1, UQCRB, UQCRC1, UQCRC2, UQCRQ, USH1C, USP13, USP20, USP5, USP8, USPL1, UST, UVRAG, VAMP3, VASH1, VAV2, VCAM1, VCL, VDR, VEGFB, VIL1, VIM, VIP, VIPR1, VNN1, VPS11, VPS13B, VPS13D, VPS26A, VPS33A, VRK1, VSNL1, VWF, WASF1, WBP4, WDHD1, WDR1, WDR37, WDR76, WDR77, WFS1, WHR1, WIF1, WIPI2, WNK1, WNT10B, WNT2B, WNT4, WNT5A, WRN, WSB2, XCL1, YES1, YIF1A, YME1L1, YWHAZ, YY1, ZBTB11, ZBTB16, ZBTB17, ZBTB20, ZBTB40, ZBTB6, ZDHHC24, ZFYVE9, ZHX2, ZIC1, ZMPSTE24, ZMYM4, ZNF148, ZNF195, ZNF197, ZNF202, ZNF212, ZNF239, ZNF354A, ZNF365, ZNF510, ZNF592, ZNF593, ZNF638, ZNF646, ZNF7, ZNF84, ZNHIT1, ZW10, ZYX
